Gene lists read by software from the paper's tables and supplementary files (Rummagene). Names were converted to human gene symbols, whatever the organism studied; row order is not kept.

Genes (90): AGTR1 AGTR2 ATF4 ATP5MG AUH BAX BCL2 BID BMP15 CASP3 CASP9 CAT CCND2 CDCA8 CDK6 CYP19A1 DDIT3 DICER1 EGFR FOXO3 FSHR G6PD GADD45A GAPDH GDF9 GFPT2 GLRX2 GPAM GPX1 GPX4 GREM1 GSK3A H1-8 HAS2 HDAC2 HIF1A HSF1 HSP90AA1 HSPA1A HSPA5 HSPD1 IGF1R IGF2 IGFBP2 IGFBP4 KEAP1 LHCGR MAPK1 MTIF3 NANOG NFE2L2 NOS2 NOS3 NPPA NPPB NPPC NPR1 NPR2 NPR3 NR1H3 OOSP1 PA2G4 PAF1 PDE5A PFKP PGK1 PNPLA2 POU5F1 PPARA PPARG PPARGC1A PPIA PRDX1 PRDX3 PTX3 REST RGS2 RPL15 SOD1 SOD2 SOX2 SREBF1 SREBF2 STAT3 TFAM TNFAIP6 TNFRSF21 TP53 VCAN XBP1
Column: 41598_2020_76601_MOESM2_ESM.xlsx-Sheet1-Unnamed_0
Caption: Supplementary Table 1

Genes (94): AGTR1 AGTR2 AREG ATF4 ATP5MG AUH BAX BCL2 BID BMP15 CASP3 CASP9 CAT CCND2 CDCA8 CDK6 CYP19A1 DDIT3 DICER1 DNMT1 DNMT3A DNMT3B EGFR FOXO3 FSHR G6PD GADD45A GAPDH GDF9 GFPT2 GLRX2 GPAM GPX1 GPX4 GREM1 GSK3A H1-8 HAS2 HDAC2 HIF1A HSF1 HSP90AA1 HSPA1A HSPA5 HSPD1 IGF1R IGF2 IGFBP2 IGFBP4 KEAP1 LHCGR MAPK1 MTIF3 NANOG NFE2L2 NOS2 NOS3 NPPA NPPB NPPC NPR1 NPR2 NPR3 NR1H3 OOSP1 PA2G4 PAF1 PDE5A PFKP PGK1 PNPLA2 POU5F1 PPARA PPARG PPARGC1A PRDX1 PRDX3 PTGS2 PTX3 REST RGS2 RPL15 SOD1 SOD2 SOX2 SREBF1 SREBF2 STAT3 TFAM TNFAIP6 TNFRSF21 TP53 VCAN XBP1
Column: 41598_2020_76601_MOESM3_ESM.xlsx-Sheet1-Unnamed_0
Caption: Supplementary Table 2

Paper: PMC7658257
